Gene lists read by software from the paper's tables and supplementary files (Rummagene). Names were converted to human gene symbols, whatever the organism studied; row order is not kept.

Genes (7): AHI1, CCDC22, CISD3, COMT, DMXL2, EIF3E, NAA16
Column: Table7.XLSX-Supplementary_Table_S7-Supplementary_Table_S7_The_mean_decrease_of_Gini_index_of_those_7_important_DEGs
Caption: Click here for additional data file

Genes (2352): A1BG, A2M, A2ML1, A4GNT, AAAS, AACS, AADAC, AADAT, AAGAB, AAMDC, AAR2, AARS1, AASDH, AASDHPPT, AASS, ABAT, ABCA1, ABCA12, ABCA13, ABCA2, ABCA3, ABCA4, ABCA5, ABCA6, ABCA8, ABCA9, ABCB1, ABCB10, ABCB11, ABCB4, ABCB5, ABCB6, ABCB7, ABCB8, ABCB9, ABCC1, ABCC10, ABCC12, ABCC4, ABCC5, ABCC9, ABCD1, ABCD2, ABCD3, ABCD4, ABCE1, ABCF1, ABCF3, ABCG1, ABCG2, ABCG4, ABCG5, ABCG8, ABHD10, ABHD11, ABHD12, ABHD13, ABHD14B, ABHD15, ABHD16A, ABHD16B, ABHD17A, ABHD17B, ABHD17C, ABHD18, ABHD2, ABHD4, ABHD6, ABHD8, ABI3, ABL1, ABL2, ABLIM1, ABLIM2, ABRAXAS1, ABRAXAS2, ABT1, ABTB1, ABTB2, ABTB3, ACAA1, ACAA2, ACACA, ACACB, ACAD10, ACAD8, ACADL, ACADM, ACADS, ACADSB, ACADVL, ACAP1, ACAP3, ACAT1, ACAT2, ACBD3, ACBD4, ACBD5, ACBD6, ACE, ACE2, ACER3, ACHE, ACIN1, ACKR1, ACKR2, ACKR3, ACKR4, ACLY, ACMSD, ACO1, ACOD1, ACOT11, ACOT12, ACOT13, ACOT4, ACOT6, ACOT8, ACOT9, ACOX1, ACOX2, ACOX3, ACOXL, ACP1, ACP2, ACP3, ACP4, ACR, ACRBP, ACRV1, ACSBG1, ACSBG2, ACSF2, ACSF3, ACSL1, ACSL4, ACSL6, ACSM1, ACSM2A, ACSM3, ACSM5, ACSS3, ACTA1, ACTA2, ACTB, ACTC1, ACTG2, ACTL10, ACTL6A, ACTL6B, ACTL7A, ACTL7B, ACTL9, ACTN2, ACTN3, ACTR10, ACTR2, ACTR3, ACTR3B, ACTR3C, ACTR5, ACTR6, ACTRT2, ACTRT3, ACVR1, ACVR1C, ACVR2A, ACVR2B, ACVRL1, ACY1, ACY3, ACYP1, ADA, ADAD2, ADAM12, ADAM15, ADAM17, ADAM19, ADAM2, ADAM20, ADAM21, ADAM22, ADAM28, ADAM7, ADAM8, ADAM9, ADAMDEC1, ADAMTS1, ADAMTS10, ADAMTS12, ADAMTS13, ADAMTS14, ADAMTS16, ADAMTS17, ADAMTS19, ADAMTS2, ADAMTS20, ADAMTS4, ADAMTS5, ADAMTS7, ADAMTS8, ADAMTSL2, ADAMTSL4, ADAP1, ADAR, ADARB1, ADAT2, ADCK2, ADCY1, ADCY5, ADCY6, ADCY7, ADCY8, ADCYAP1, ADCYAP1R1, ADD1, ADD2, ADD3, ADGB, ADGRA1, ADGRA2, ADGRA3, ADGRB1, ADGRB2, ADGRB3, ADGRD1, ADGRD2, ADGRE1, ADGRE2, ADGRE3, ADGRE5, ADGRF1, ADGRF4, ADGRG2, ADGRG3, ADGRG4, ADGRG5, ADGRG6, ADGRG7, ADGRL1, ADGRL2, ADGRL3, ADGRV1, ADH1B, ADH4, ADH6, ADH7, ADHFE1, ADI1, ADIPOQ, ADIPOR1, ADIPOR2, ADIRF, ADM, ADM2, ADM5, ADNP, ADNP2, ADO, ADORA2B, ADPRM, ADPRS, ADRA1A, ADRA1B, ADRA1D, ADRA2A, ADRA2B, ADRA2C, ADRB1, ADRB2, ADRB3, ADSL, ADSS1, ADTRP, AEBP1, AFAP1L1, AFAP1L2, AFDN, AFF1, AFF4, AFG1L, AFG3L2, AFM, AFMID, AFP, AFTPH, AGAP1, AGAP2, AGAP6, AGBL1, AGBL2, AGBL3, AGBL4, AGBL5, AGER, AGFG1, AGFG2, AGK, AGL, AGO1, AGO2, AGO3, AGO4, AGPAT2, AGPAT4, AGPAT5, AGPS, AGR2, AGRN, AGRP, AGTPBP1, AGTR2, AGTRAP, AGXT, AGXT2, AHCTF1, AHCYL2, AHI1, AHNAK, AHNAK2, AHR, AHSP, AIDA, AIF1, AIF1L, AIFM2, AIFM3, AIM2, AIMP1, AIRE, AJAP1, AK1, AK2, AK3, AK4, AK5, AK6, AK7, AK9, AKAP1, AKAP10, AKAP12, AKAP13, AKAP14, AKAP17A, AKAP19, AKAP3, AKAP5, AKAP6, AKAP7, AKAP8L, AKAP9, AKIRIN1, AKIRIN2, AKNA, AKR1B1, AKR1C1, AKR1C3, AKR1C4, AKR7A3, AKT1, AKT2, AKT3, AKTIP, ALAD, ALB, ALCAM, ALDH16A1, ALDH18A1, ALDH1A1, ALDH1A2, ALDH1B1, ALDH1L1, ALDH1L2, ALDH2, ALDH3B1, ALDH3B2, ALDH4A1, ALDH5A1, ALDH6A1, ALDH7A1, ALDH8A1, ALDH9A1, ALDOA, ALDOB, ALDOC, ALG12, ALG13, ALG6, ALG8, ALG9, ALKBH1, ALKBH3, ALKBH4, ALKBH5, ALKBH8, ALLC, ALOX12B, ALOX15B, ALOX5, ALOX5AP, ALPI, ALPK1, ALPL, ALPP, ALS2, ALS2CL, ALX1, AMBN, AMBP, AMD1, AMELY, AMER3, AMFR, AMHR2, AMIGO1, AMMECR1L, AMPH, AMT, AMZ1, AMZ2, ANAPC10, ANAPC13, ANAPC15, ANAPC2, ANAPC4, ANAPC5, ANAPC7, ANGEL1, ANGEL2, ANGPT1, ANGPT4, ANGPTL4, ANGPTL7, ANHX, ANK1, ANK2, ANKAR, ANKEF1, ANKFN1, ANKFY1, ANKH, ANKIB1, ANKLE1, ANKLE2, ANKMY1, ANKMY2, ANKRD1, ANKRD10, ANKRD11, ANKRD12, ANKRD13C, ANKRD13D, ANKRD22, ANKRD26, ANKRD28, ANKRD29, ANKRD30B, ANKRD30BL, ANKRD31, ANKRD33B, ANKRD34A, ANKRD34C, ANKRD36B, ANKRD36C, ANKRD39, ANKRD40, ANKRD44, ANKRD49, ANKRD50, ANKRD53, ANKRD54, ANKRD55, ANKRD65, ANKS1A, ANKS4B, ANKS6, ANKZF1, ANLN, ANO1, ANO10, ANO3, ANO4, ANO6, ANO7, ANO8, ANOS1, ANP32A, ANP32B, ANP32D, ANP32E, ANPEP, ANTKMT, ANXA1, ANXA10, ANXA11, ANXA2R, ANXA4, ANXA5, ANXA7, AOAH, AOC1, AOC3, AOPEP, AOX1, AP1AR, AP1M1, AP1M2, AP2A2, AP2B1, AP2S1, AP3B1, AP3B2, AP3D1, AP3M1, AP4B1, AP4E1, AP4M1, AP4S1, AP5B1, AP5M1, APAF1, APBA2, APBA3, APBB1, APC, APCDD1L, APELA, APH1A, APH1B, API5, APLF, APLN, APLNR, APLP1, APMAP, APOA1, APOA2, APOBEC1, APOBEC3C, APOBEC3D, APOBEC3F, APOBEC4, APOBR, APOC1, APOC2, APOC3, APOD, APOE, APOF, APOH, APOL1, APOM, APOO, APOOL, APP, APPL1, APPL2, APTX, AQP10, AQP11, AQP5, AQP8, AQP9, AQR, AR, ARAP1, ARC, AREG, ARF1, ARF4, ARF5, ARF6, ARFGAP2, ARFGAP3, ARFGEF1, ARFGEF2, ARFGEF3, ARFIP1, ARFIP2, ARFRP1, ARG1, ARGLU1, ARHGAP1, ARHGAP12, ARHGAP18, ARHGAP20, ARHGAP21, ARHGAP22, ARHGAP23, ARHGAP24, ARHGAP25, ARHGAP27, ARHGAP28, ARHGAP30, ARHGAP32, ARHGAP39, ARHGAP4, ARHGAP42, ARHGAP45, ARHGAP5, ARHGDIA, ARHGDIB, ARHGDIG, ARHGEF10, ARHGEF11, ARHGEF15, ARHGEF16, ARHGEF17, ARHGEF18, ARHGEF37, ARHGEF4, ARHGEF5, ARHGEF7, ARHGEF9, ARID1A, ARID1B, ARID3A, ARID4A, ARID4B, ARID5A, ARIH2, ARL1, ARL10, ARL13B, ARL15, ARL2BP, ARL4A, ARL4C, ARL4D, ARL5C, ARL6, ARL6IP4, ARL6IP5, ARL6IP6, ARL8A, ARL9, ARLN, ARMC1, ARMC10, ARMC6, ARMC7, ARMCX1, ARMCX2, ARMCX4, ARMCX5, ARMCX6, ARMH1, ARMH4, ARNT, ARNT2, ARPC1A, ARPC1B, ARPC3, ARPC5, ARR3, ARRB1, ARRDC1, ARRDC2, ARRDC3, ARRDC4, ARSA, ARSB, ARSD, ARSG, ARSI, ARSJ, ARSL, ARTN, AS3MT, ASAH1, ASAH2B, ASAP3, ASB10, ASB12, ASB13, ASB16, ASB17, ASB8, ASB9, ASCC1, ASCC2, ASCC3, ASCL3, ASGR1, ASGR2, ASH2L, ASIC5, ASIP, ASMT, ASNSD1, ASPA, ASPDH, ASPH, ASPM, ASPRV1, ASS1, ASXL1, ASZ1, ATAD1, ATAD2B, ATAD3C, ATAD5, ATCAY, ATE1, ATF1, ATF6, ATF7, ATF7IP2, ATG12, ATG14, ATG16L1, ATG16L2, ATG3, ATG4A, ATG4B, ATG4C, ATG4D, ATG5, ATG9B, ATL1, ATL2, ATL3, ATMIN, ATN1, ATOH1, ATOH8, ATOX1, ATP10A, ATP10B, ATP10D, ATP11B, ATP11C, ATP13A1, ATP13A3, ATP13A5, ATP1A1, ATP1A2, ATP1A3, ATP1A4, ATP1B1, ATP1B2, ATP1B3, ATP1B4, ATP2A1, ATP2A2, ATP2B4, ATP2C1, ATP5F1B, ATP5F1C, ATP5IF1, ATP5MC1, ATP5MC2, ATP5MC3, ATP5MF, ATP5MG, ATP5MJ, ATP5MK, ATP5PD, ATP6AP2, ATP6V0A1, ATP6V0A4, ATP6V0C, ATP6V0D2, ATP6V1B1, ATP6V1B2, ATP6V1G1, ATP7B, ATP8A2, ATP8B2, ATP8B3, ATP9A, ATP9B, ATPAF2, ATR, ATRN, ATRNL1, ATXN1L, ATXN2L, ATXN3L, AUH, AUNIP, AURKA, AURKAIP1, AURKC, AVEN, AVL9, AVPI1, AXIN1, AXIN2, AZI2, B2M, B3GALNT1, B3GALNT2, B3GALT2, B3GALT4, B3GALT6, B3GAT2, B3GNT4, B3GNT8, B4GALNT1, B4GALNT2, B4GALNT3, B4GALT1, B4GALT2, B4GALT4, B4GALT6, B4GALT7, B4GAT1, B9D1, BAALC, BAAT, BACE1, BACE2, BACH1, BAD, BAG1, BAG3, BAG4, BAG6, BAHCC1, BAIAP2, BAIAP3, BAK1, BAMBI, BANF1, BANP, BAP1, BARD1, BATF, BAZ1A, BAZ1B, BBS1, BBS10, BBS2, BBS4, BBS5, BBS7, BCAR1, BCAR3, BCAS1, BCAS2, BCAS3, BCAS4, BCAT1, BCAT2, BCHE, BCKDHB, BCKDK, BCL10, BCL11B, BCL2, BCL2A1, BCL2L1, BCL2L10, BCL2L13, BCL2L14, BCL7B, BCL7C, BCL9, BCLAF1, BCO1, BCO2, BCOR, BCORL1, BCR, BDH2, BDKRB2, BDP1, BEAN1, BEND3, BEND4, BEND5, BEND6, BEST2, BEST3, BET1, BEX1, BEX2, BEX3, BEX5, BFSP2, BGN, BHLHE22, BHLHE23, BHMT, BICC1, BICDL1, BICDL2, BICRA, BICRAL, BID, BIK, BIN3, BIRC3, BIRC6, BIRC7, BKGD, BLACAT1, BLCAP, BLK, BLM, BLNK, BLOC1S3, BLOC1S4, BLOC1S6, BMAL1, BMAL2, BMP1, BMP15, BMP2K, BMP3, BMP4, BMP5, BMPER, BMPR1B, BMS1, BNC2, BNIP1, BNIP2, BNIPL, BOC, BOD1L2, BOK, BOLA1, BOLA2, BPGM, BPHL, BPIFA1, BPIFA3, BPIFB2, BPIFC, BPNT1, BRAF, BRAP, BRAT1, BRD3OS, BRD4, BRF1, BRI3, BRI3BP, BRICD5, BRINP1, BRIX1, BRK1, BROX, BRPF1, BRS3, BRSK1, BRWD3, BSDC1, BSN, BSPRY, BST1, BTAF1, BTBD10, BTBD16, BTBD17, BTBD18, BTBD19, BTBD2, BTBD3, BTBD7, BTBD8, BTBD9, BTD, BTF3, BTG1, BTG4, BTN1A1, BTN2A2, BTN3A1, BTN3A2, BTN3A3, BTNL8, BTNL9, BUB1, BUB1B, BUB3, BYSL, BZW1, BZW2, C10orf53, C10orf95, C11orf16, C11orf21, C11orf24, C11orf71, C11orf87, C12orf42, C12orf57, C12orf75, C12orf76, C14orf119, C16orf46, C16orf54, C16orf78, C16orf82, C16orf86, C16orf95, C17orf67, C17orf75, C17orf78, C18orf21, C19orf18, C19orf33, C19orf44, C19orf73, C1GALT1, C1GALT1C1L, C1QBP, C1QC, C1QL1, C1QTNF12, C1QTNF2, C1QTNF4, C1R, C1RL, C1orf105, C1orf122, C1orf174, C1orf21, C1orf216, C1orf226, C1orf35, C1orf50, C1orf54, C1orf74, C1orf87, C2, C20orf144, C20orf202, C20orf203, C21orf58, C22orf23, C22orf42, C2CD2, C2CD2L, C2CD3, C2CD4B, C2CD4C, C2CD5, C2orf15, C2orf68, C2orf69, C2orf72, C2orf76, C2orf92, C3AR1, C3orf22, C3orf38, C3orf52, C3orf70, C4BPA, C4BPB, C4orf17, C4orf46, C4orf54, C5AR2, C5orf34, C5orf47, C6orf118, C6orf120, C6orf132, C6orf141, C6orf47, C6orf52, C6orf62, C7orf33, C8orf48, C8orf58, C8orf74, C8orf82, C9orf152, C9orf40, C9orf57, CA10, CA12, CA2, CA3, CA5B, CA9, CAB39L, CABIN1, CABLES2, CABP1, CABP2, CABS1, CABYR, CACNA1D, CACNA1E, CACNA1F, CACNA1I, CACNA1S, CACNA2D1, CACNG1, CACNG2, CACNG3, CACNG4, CACNG5, CACNG7, CACTIN, CAD, CADM2, CADM3, CADPS2, CALB2, CALCR, CALD1, CALHM2, CALHM4, CALM1, CALM3, CALML3, CALML5, CALN1, CALR, CALR3, CALY, CAMK1, CAMK1D, CAMK1G, CAMK2B, CAMK2G, CAMK4, CAMKK2, CAMLG, CAMSAP2, CAMTA1, CANT1, CAP1, CAPN10, CAPN13, CAPN8, CAPRIN1, CAPS, CAPZA1, CAPZA2, CAPZA3, CAPZB, CARD10, CARD11, CARD16, CARD18, CARD8, CARMIL3, CARS2, CARTPT, CASD1, CASK, CASP1, CASP14, CASP2, CASP3, CASP5, CASP8AP2, CASP9, CAST, CATSPER1, CATSPER3, CATSPERB, CATSPERD, CATSPERE, CATSPERG, CAV1, CAVIN1, CAVIN2, CAVIN3, CBARP, CBFA2T3, CBFB, CBLB, CBR1, CBR3, CBX3, CBX5, CBX6, CBX7, CBY1, CC2D2A, CCDC102A, CCDC120, CCDC125, CCDC126, CCDC127, CCDC144A, CCDC150, CCDC152, CCDC154, CCDC157, CCDC160, CCDC167, CCDC170, CCDC171, CCDC177, CCDC182, CCDC190, CCDC191, CCDC22, CCDC28A, CCDC32, CCDC40, CCDC42, CCDC68, CCDC69, CCDC70, CCDC71L, CCDC85A, CCDC85C, CCDC86, CCDC88B, CCDC89, CCDC93, CCK, CCKBR, CCL11, CCL13, CCL2, CCL22, CCL25, CCL28, CCL4, CCL7, CCL8, CCM2L, CCNA2, CCNB1, CCNB2, CCNC, CCND1, CCND2, CCNDBP1, CCNE1, CCNG2, CCNI, CCNL1, CCNL2, CCNT1, CCNT2, CCNYL1, CCP110, CCR3, CCR4, CCR5, CCR6, CCR9, CCRL2, CCS, CCT2, CCT6A, CCZ1B, CD101, CD109, CD163, CD177, CD180, CD19, CD1C, CD1E, CD2, CD200, CD22, CD24, CD247, CD248, CD27, CD300A, CD300LB, CD33, CD34, CD36, CD37, CD3G, CD46, CD48, CD58, CD6, CD69, CD7, CD72, CD74, CD79A, CD79B, CD80, CD82, CD83, CD8A, CD8B, CD9, CD93, CD99, CDA, CDADC1, CDC123, CDC14A, CDC14C, CDC16, CDC20, CDC20B, CDC23, CDC40, CDC42, CDC42EP1, CDC6, CDCA7, CDCA7L, CDCA8, CDH12, CDH15, CDH17, CDH18, CDH19, CDH22, CDH24, CDH3, CDH5, CDH6, CDH8, CDH9, CDIN1, CDIP1, CDK10, CDK14, CDK15, CDK16, CDK19, CDK20, CDK5R1, CDK5RAP3, CDKL3, CDKL5, CDKN2C, CDNF, CDO1, CDON, CDR2L, CDS1, CDX1, CDX2, CDYL, CDYL2, CEACAM1, CEACAM21, CEACAM7, CEACAM8, CEBPA, CEBPG, CEBPZ, CECR2, CELA1, CELA3A, CELF1, CELF2, CEMIP2, CEMP1, CENATAC, CENPB, CENPC, CENPL, CENPM, CENPO, CENPQ, CENPT, CENPU, CENPW, CENPX, CEP104, CEP112, CEP131, CEP162, CEP164, CEP170B, CEP19, CEP250, CEP295, CEP350, CEP41, CEP44, CEP68, CEP70, CEP76, CEP78, CEP85, CEP85L, CEP95, CEPT1, CERK, CERS2, CERS3, CES5A, CETN1, CFAP100, CFAP119, CFAP157, CFAP161, CFAP184, CFAP206, CFAP298, CFAP299, CFAP36, CFAP418, CFAP53, CFAP54, CFAP70, CFAP90, CFAP95, CFAP97, CFC1, CFD, CFH, CFHR2, CFHR5, CFL2, CFLAR, CFTR, CGN, CGNL1, CGRRF1, CH25H, CHAC1, CHAF1B, CHAMP1, CHAT, CHCHD1, CHCHD5, CHD1, CHD2, CHD5, CHD6, CHGA, CHID1, CHKB, CHLSN, CHMP4B, CHPT1, CHRAC1, CHRD, CHRM1, CHRM2, CHRM5, CHRNA3, CHRNA5, CHRNA6, CHRNB1, CHRNB3, CHRND, CHRNE, CHST1, CHST11, CHST14, CHST15, CHSY1, CHTOP, CIART, CIB3, CIB4, CIMIP2C, CIMIP5, CIMIP6, CIRBP, CIROZ, CISD3, CITED4, CKAP2, CKMT2, CKS1B, CKS2, CLC, CLCA2, CLCN2, CLCN4, CLCN6, CLCN7, CLCNKB, CLDN12, CLDN17, CLDN2, CLDN6, CLEC11A, CLEC14A, CLEC1B, CLEC2B, CLEC2D, CLEC3A, CLEC4E, CLIC2, CLK1, CLK3, CLMB, CLNK, CLPTM1L, CLSTN1, CLSTN3, CLTB, CLUH, CMAS, CMC2, CMKLR1, CMPK1, CMSS1, CMTM1, CMTM3, CMTR1, CNBD2, CNBP, CNFN, CNGA3, CNIH1, CNIH2, CNKSR1, CNKSR3, CNN1, CNNM1, CNOT10, CNOT11, CNOT3, CNOT7, CNPPD1, CNPY1, CNPY4, CNR1, CNTN2, CNTN4, CNTN5, CNTNAP1, CNTNAP3, CNTNAP5, COA4, COA5, COBL, COCH, COG4, COG6, COG7, COG8, COIL, COL11A1, COL16A1, COL17A1, COL1A2, COL26A1, COL27A1, COL28A1, COL2A1, COL4A2, COL4A3, COL6A2, COL6A3, COLEC10, COMMD1, COMMD6, COMT, COPRS, COPS3, COPS4, COPS9, COQ3, COQ7, COQ9, CORO6, COX10, COX11, COX17, COX18, COX4I1, COX4I2, COX6B1, COX7A2L, COX7B2, COX7C, COXFA4L3, CP, CPA3, CPA5, CPAP, CPEB1, CPEB4, CPED1, CPM, CPN1, CPN2, CPNE3, CPNE6, CPNE9, CPO, CPOX, CPSF4, CPT1C, CPXM1, CR1L, CR2, CRABP1, CRADD, CRAMP1, CRAT, CRB2, CRCT1, CREB3L1, CREB3L3, CREBBP, CREG1, CRELD2, CRHR1, CRIP1, CRISP1, CRISP2, CRISPLD1, CRK, CRKL, CRLF2, CRLF3, CRTC1, CRTC2, CRY2, CRYAB, CRYBA1, CRYBG1, CRYGB, CRYGC, CRYGN, CRYM, CSDC2, CSE1L, CSF1R, CSF2, CSF2RA, CSF2RB, CSF3, CSF3R, CSN1S1, CSN2, CSNK1E, CSNK2A1, CSNK2B, CSPG4, CSPG5, CSRNP1, CST11, CST2, CST7, CST8, CSTB, CSTF2, CSTPP1, CTBP1, CTBS, CTCF, CTIF, CTNNB1, CTNNBIP1, CTRB2, CTRL, CTSA, CTSE, CTSF, CTSH, CTSO, CTSS, CTSW, CTSZ, CTTNBP2NL, CTU2, CUEDC1, CUEDC2, CUL7, CUTA, CUTC, CUZD1, CWC15, CWC25, CWF19L1, CX3CL1, CXCL12, CXCL13, CXCL17, CXCL6, CXCR3, CXorf58, CYB561D1, CYB5D2, CYB5R2, CYBA, CYBRD1, CYCS, CYFIP1, CYLC1, CYLC2, CYLD, CYP11A1, CYP24A1, CYP26A1, CYP27B1, CYP2A7, CYP2B6, CYP2E1, CYP2W1, CYP3A43, CYP3A7-CYP3A51P, CYP46A1, CYP4F11, CYP4F12, CYP4F2, CYP8B1, CYREN, CYTL1, D2HGDH, DAB2, DAB2IP, DACH1, DAD1, DAGLA, DAGLB, DAOA, DAPK3, DAW1, DAZAP1, DBF4, DBNDD1, DCAF11, DCAF12, DCAF15, DCAF16, DCAF17, DCAF4L1, DCC, DCD, DCHS2, DCLRE1A, DCLRE1B, DCP1A, DCP1B, DCP2, DCPH1, DCST2, DCT, DCTN2, DCTN3, DCTN4, DCTN5, DCUN1D4, DCUN1D5, DDAH1, DDB1, DDIT3, DDIT4L, DDOST, DDR2, DDX1, DDX18, DDX19A, DDX20, DDX21, DDX23, DDX28, DDX3Y, DDX4, DDX42, DDX43, DDX46, DDX51, DEFB114, DEFB125, DELE1, DENND1B, DENND2D, DENND4A, DENR, DEPDC1, DEPDC7, DEPTOR, DERA, DERL2, DES, DESI1, DESI2, DEUP1, DEXI, DGKA, DGKB, DGKE, DGKK, DGKQ, DHDDS, DHRS1, DHRS12, DHRS7, DHRS7C, DHX15, DHX16, DHX33, DHX36, DHX8, DIAPH1, DICER1, DIMT1, DIO1, DIO3, DIPK2B, DIS3, DISP3, DIXDC1, DKK2, DLGAP4, DLGAP5, DLL1, DMAC2L, DMBX1, DMKN, DMRTC2, DMXL2, DNA2, DNAAF8, DNAH11, DNAH2, DNAH3, DNAH5, DNAH6, DNAH9, DNAI1, DNAJA2, DNAJA3, DNAJB1, DNAJB12, DNAJB13, DNAJC1, DNAJC10, DNAJC12, DNAJC18, DNAJC21, DNAJC22, DNAJC24, DNAJC28, DNAJC5G, DNAJC7, DNAL4, DNASE2B, DNLZ, DNPEP, DNTT, DOCK10, DOCK8, DOHH, DOK4, DOK5, DOP1B, DPCD, DPEP2NB, DPF3, DPH5, DPY19L1, DPY19L4, DPYD, DPYS, DRC12, DRD1, DRD3, DSC3, DSG1, DSG2, DTNBP1, DTWD1, DTX4, DTYMK, DUOXA1, DUSP10, DUSP23, DUSP3, DUSP7, DUSP9, DVL1, DVL3, DYDC1, DYM, DYNC1H1, DYNC1I1, DYNC1LI1, DYNC2H1, DYRK2, DYRK3, DYRK4, DYSF, DZANK1, E2F2, E2F8, EAPP, EBI3, EBLN2, ECD, ECE1, ECE2, ECHDC2, ECI2, ECSIT, EDA, EDARADD, EDDM13, EDEM1, EDN1, EEA1, EED, EEF1AKMT1, EEF2, EEFSEC, EEPD1, EFCAB12, EFCC1, EFEMP2, EFHB, EFHC2, EFNA2, EFNA3, EFR3A, EGFR, EGLN2, EGR1, EGR2, EIF1AD, EIF1AX, EIF1B, EIF2AK1, EIF2D, EIF3E, EIF4A2, EIF4EBP1, EIF4ENIF1, EIF6, EIPR1, ELAC1, ELAC2, ELAVL4, ELK1, ELL, ELL3, ELMO1, ELMO2, ELMO3, ELMOD2, ELOVL4, EMC10, EMC2, EMC4, EMC7, EME2, EMG1, EMILIN3, EMP1, EMX1, ENAM, ENOX1, ENPP4, ENTPD7, EOGT, EOLA1, EOLA2, EPB41L2, EPB41L4B, EPCIP, EPHA6, EPHB3, EPHB6, EPM2AIP1, EPN1, EPO, EPOR, EPRS1, EPS8L3, EPX, ERAP2, ERBIN, ERCC4, ERH, ERICH5, ERN2, ERO1A, ERRFI1, ERVH48-1, ESYT2, ESYT3, ETAA1, ETFA, ETFBKMT, ETFDH, EVA1A, EVI5, EXO5, EXOC4, EXOC7, EXOG, EXOSC4, EXOSC6, EXPH5, EYA1, EYS, EZHIP, EZR, F10, F11R, FAAP20, FABP4, FABP6, FADS2, FAM110B, FAM110C, FAM114A1, FAM120AOS, FAM131B, FAM133A, FAM13C, FAM153A, FAM163A, FAM174C, FAM184B, FAM186B, FAM193B, FAM204A, FAM216B, FAM221B, FAM234A, FAM47A, FAM47C, FAM47E, FAM53B, FAM81A, FASTK, FAU, FAXC, FBRSL1, FBXL2, FBXO15, FBXO27, FBXO39, FBXO42, FBXO45, FBXW5, FCAMR, FCAR, FCER1A, FCGBP, FDX2, FERD3L, FES, FGB, FGD4, FGF14, FGF3, FGF8, FGFBP1, FGFR1, FGFR4, FGL1, FHIP1A, FIBIN, FIGN, FILIP1L, FKBP1B, FKBP3, FKBP8, FLACC1, FLAD1, FLG2, FLNA, FLNB, FLRT1, FLRT3, FLVCR2, FLYWCH1, FMC1, FMN1, FMO3, FN3KRP, FNBP1L, FNDC3A, FNIP2, FOS, FOSL1, FOXA1, FOXC2, FOXD2, FOXD3, FOXF2, FOXG1, FOXO6, FOXP3, FOXQ1, FPGS, FPR2, FRAT1, FREY1, FRK, FRMD4B, FRMD6, FRRS1L, FRZB, FSCN1, FSTL1, FTH1, FUCA1, FXN, FXYD2, FXYD5, FYB1, FZD1, FZD9, G6PC1, G6PC2, GAA, GAB1, GABPA, GADD45A, GADD45GIP1, GALNT1, GALNT5, GALNT9, GALP, GALR3, GAP43, GAPT, GAPVD1, GARIN1A, GARIN5A, GARNL3, GAS1, GASK1A, GASK1B, GBP1, GBP6, GBX2, GCC2, GCNT1, GDF3, GDPD1, GDPD2, GEMIN8, GFER, GFOD2, GFRA2, GFRA3, GGN, GGT5, GID4, GIGYF1, GIPC3, GIT1, GJA4, GK2, GLCCI1, GLIS2, GMPR2, GNAI1, GNE, GNL1, GOLGA6L2, GOLPH3, GOLT1A, GOT1L1, GOT2, GPAA1, GPBP1, GPC4, GPI, GPN2, GPR137B, GPR176, GPR18, GPR22, GPR26, GPR32, GPR37L1, GPR84, GPR88, GPRASP3, GPS2, GPSM2, GPT2, GPX4, GPX7, GRAMD1A, GRAMD1C, GRAMD2A, GRIK1, GRIN2D, GRPEL1, GRPR, GRTP1, GSDMB, GSDME, GSTA3, GSTCD, GSTM1, GSTM4, GTF2H1, GTF3C2, GTSE1, GTSF1L, GUCA1A, GUCA1C, GUSB, H1-8, H2BC14, H3C2, H6PD, HACL2, HAL, HAO2, HAPLN1, HAPSTR1, HAUS6, HAUS7, HAX1, HCAR3, HCN3, HCRT, HDAC8, HDDC2, HDGFL1, HDIP1, HEATR9, HECA, HENMT1, HESX1, HEXA, HHEX, HHIPL2, HHLA2, HIF1AN, HIF3A, HIGD1B, HIPK3, HLA-DPA1, HMBS, HMCN1, HMCN2, HMG20A, HMGCS1, HMX2, HNRNPAB, HNRNPC, HOATZ, HORMAD2, HOXA4, HOXA7, HOXB1, HOXB5, HOXB7, HOXC9, HPCA, HPCAL4, HPSE2, HS6ST2, HSBP1, HSD3B2, HSPA2, HSPE1, HTN1, HTRA1, HTT, HUWE1, IBA57, ICAM1, IFFO2, IFI35, IFIT2, IFITM10, IFNA10, IFNW1, IFT27, IGSF11, IGSF9, IL13, IL17A, IL1A, IL1RAP, IL24, IL40, ILF3, ILRUN, ING5, INPP5B, INPP5D, INSL3, INSL4, INSYN2A, INTU, IQCK, IQGAP1, IRF2BPL, IRGM, ISM2, ITGA8, ITPRID1, IYD, IZUMO4, JAZF1, LMTK1, LRTM3, LTAP1, MAB21L4, MACIR, MAPDA, MIDEAS, MIX23, MT-ATP6, MT-CO1, MTRES1, NAA16, NEBL, NICOL1, NOPCHAP1, ODAD3, PABIR2, PCARE, PGBDF, PGCKA1, PIERCE1, PIERCE2, PLEKHG7, POLR1G, POPDC1, PRR23E, PRXL2C, RBIS, RIMOC1, RLIG1, SACK1B, SAMTOR, SEPTIN4, SHFL, SHOC1, SIRAL2, SPACDR, SPATA31G1, SPATA31H1, SPMAP1, SPMIP4, SPMIP5, SPRING1, STEEP1, TAFA1, TASOR2, TEKTL1, TLCD3B, TLE5, TOP6BL, TRAPPC14, TSBP1, TSLIG2, UQCC4, UQCC6, UTP25, XTBD1, ZFTA, ZNF875
Column: Table1.XLSX-Supplementary_Table_S1-Supplementary_Table_S1_2_552_significant_DEGs_related_to_EMs
Caption: Click here for additional data file

Paper: PMC8957986
